Paper: PMC8437382
Gene lists read by software from the paper's tables and supplementary files (Rummagene). Names were converted to human gene symbols, whatever the organism studied; row order is not kept.

Column: cmar-13-7101.nxml--Target
Caption: insight into diagnosis and treatment for digestive system cancers (as can be seen in **Table 1**)  The Role of FTO in Human Digestive System CancersMYCGNAO1PKM2Cul4aPD-L1c-MYCMMP13
Genes (5): CD274 GNAO1 MMP13 MYC PKM
